Paper: PMC11874787
Source: Rummagene, which extracts columns of genes from supplementary tables. Genes are given as human symbols even where the study used another organism, and not in the table's order.

Column: 12888_2025_6542_MOESM1_ESM.xlsx-supplement_table1-297_genes_associated_with_aging
Genes (276): HMGB1 KDM4A HEPACAM AGT ABI3 DHCR24 ITPK1 SPOP FBXO31 ATM SOX5 PIM1 CDK2AP1 NDRG1 TBX2 PRKCH LEO1 WNT16 ATF7IP VENTX NFE2L2 ENDOG DLX2 MVK MAST1 CDKN1B IGFBP1 SUPT5H MAP2K3 AXL MYLK MAP3K6 GAPDH PATZ1 SNAI1 IRF3 BMI1 MAGOH MECP2 PMVK CXCL1 NANOG ITPKB RUNX1 TGFB1I1 SIRT6 TERF2 ID1 PDIK1L CDK4 AKR1B1 G6PD CDKN1A MAGOHB SLC16A7 MCL1 SOD1 STK32C ADCK5 CDKN2A TLR3 SFN WRN SMG1 FOXM1 HK3 BLVRA IGFBP5 CSNK2A1 NADK RSL1D1 MDH1 PSMD14 MAP2K2 IRF7 PRPF19 CHEK1 LIMA1 MAP3K7 IRF5 KCNJ12 IFNG CDK6 MCRS1 ID4 FOXO3 SPIN1 KDM5B IGFBP6 PROX1 PBRM1 PML ZFP36 NEK1 ITSN2 PRMT6 GNG11 TP63 MAPK14 BRD7 POT1 LATS1 CDKN1C CDK1 HRAS HDAC1 HJURP CBX8 MOB3A RAF1 WNT2 CIP2A CDK18 E2F1 GLB1 UBTD1 PIK3C2A TNFSF13 PAK4 KL SENP7 MAGEA2 NOTCH3 ING1 TFAP4 CSNK1A1 SORBS2 ERRFI1 PIK3R5 YPEL3 SIK1 VEGFA ASF1A LGALS3 HDAC4 DPY30 DHX9 XAF1 AAK1 SIN3B RAD21 CAV1 SENP1 SGK1 PEBP1 SYK SERPINE1 PEX19 ARPC1B ITGB4 SENP2 TFDP1 MAP2K7 DEK SMURF2 SREBF1 PPM1B TOP1 BRCA1 MAPKAPK5 MXD4 SIRT1 CTNNAL1 BCL6 DDB2 ZNF148 RNASEL ASPH WT1 MAD2L1 ALOX15B SIX1 SMARCB1 MAP2K6 RUVBL2 TXNIP PSMB5 NTN4 FXR1 STAT5B NINJ1 ACLY RB1 EPHA3 CEBPB TERT SOCS1 POU5F1 EZH2 OTX2 MMP9 PKM CKB GATA4 TNFSF15 CDKN2B NOX4 CCND1 P3H1 PDPK1 BAG3 STK40 CENPA PLA2R1 PNPT1 RBP2 SMARCA4 USP1 BTG3 CPEB1 BRAF IL1A HIVEP1 PPM1D SRC MAPK12 MAP4K1 PDZD2 AR AURKA LIMK1 WWP1 ETS2 TPR CCN1 ETS1 TYK2 NUAK1 RBX1 FOS TP53 BHLHE40 FASTK PTTG1 AKT1 GRK6 RPS6KA6 ZMAT3 EWSR1 SLC13A3 GKN1 TRPM8 SOX2 NEK4 SRSF1 PIAS4 PDCD10 MAP2K1 TMSB4X TRIM28 TACC3 SELENOH SP1 MYC MORC3 NEK6 TXN EHF CXCL8 DGCR8 HSPB2 HSPA5 BLK PRKCD MATK DUSP16 YAP1 CAVIN1 NR2E1 IGFBP3 PCGF2 DUSP3 ING2 CDKN2AIP CBX7 KSR2
